Source: Rummagene, which extracts columns of genes from supplementary tables. Genes are given as human symbols even where the study used another organism, and not in the table's order.

Genes (7): ROS1, RET, MET, EGFR, BRAF, ERBB2, ALK
Column: jcav13p1565.nxml--Driver_gene_mutation
Caption: signatures of 932 LUAD tumor samples was performed using the data sequenced by the **1**  Logistic regression analyses investigating the association of gene alterations with age after the correction of sexRBM10LRP1BASXL1FAT1MTORNOTCH2CDKN2AKEAP1

Paper: PMC8965110
